Gene lists read by software from the paper's tables and supplementary files (Rummagene). Names were converted to human gene symbols, whatever the organism studied; row order is not kept.

Genes (41): DES, PLN, CKS2, MFAP4, MCM10, CCNA2, TTK, LMOD1, STIL, CDT1, PGM5, HJURP, SRPX, MYH11, THBS4, SLIT2, ECRG4, UBE2T, CENPH, HMMR, OIP5, C7, MRGPRF, OGN, PBK, MMP12, MND1, FHL1, KIF15, APOD, PTTG1, CCNB1, CEP55, RRM2, NCAPG, MAMDC2, NEK2, CENPN, NUSAP1, CNN1, MAD2L1
Column: CAM4-12-879-s006.xlsx-Sheet1-Supplementary_Table_6_Univariate_Cox_regression_analysis_adjusted_P-value_0_001_n_41
Caption: 56, Table S5. The 41 prognostic genes are shown in Figure S2F and Table **S6**  Supplementary Table 6  Click here for additional data file

Genes (57): PBK, MYH11, TMEM100, CDCA5, CKAP2L, PLN, TPX2, OGN, UBE2C, MAD2L1, MASTL, MMP12, DES, NCAPG, HMMR, CEP55, CENPN, MFAP4, MND1, ANLN, MAMDC2, CDT1, FHL1, CNN1, MRGPRF, LMOD1, C7, MMP3, CDC20, CENPH, UBE2T, TRIP13, GGH, NEK2, OIP5, PGM5, ID1, CKS2, ECRG4, APOD, TTK, STIL, PTTG1, SLIT2, TOP2A, NUSAP1, ZNF165, RRM2, KIF15, ASPM, CSTF2, THBS4, HJURP, CCNB1, MCM10, SRPX, CCNA2
Column: CAM4-12-879-s004.xlsx-Sheet1-Supplementary_Table_5_DEGs_between_cluster_1_and_cluster_2_n_56_log_FC_1_adjusted_P-value_0_05
Caption: with |log FC| > 1 to perform univariate Cox regression (n = 56, Table **S5**)  Supplementary Table 5  Click here for additional data file

Paper: PMC9844604
